Paper: PMC4918470
Gene lists read by software from the paper's tables and supplementary files (Rummagene). Names were converted to human gene symbols, whatever the organism studied; row order is not kept.

Column: v1.xml-Table_1-Gene_Symbol_Human
Genes (8): KCNMB1, KCNMB2, KCNMB3, KCNMB4, LRRC26, LRRC38, LRRC52, LRRC55
